Gene lists read by software from the paper's tables and supplementary files (Rummagene). Names were converted to human gene symbols, whatever the organism studied; row order is not kept.

Genes (6): ACTB, CD226, TNFRSF14, TNFRSF4, TNFSF4, TNFSF9
Column: 41598_2022_Article_22962.nxml--Gene
Caption: The human normal liver cell (MIHA) and HCC cell (SMMC-772**1**)  The Primer sequences list for qRT-PCRTNFRSF14TNFSF9TNFSF4TNFRSF4CD226ACTB

Paper: PMC9630496
